Paper: PMC9748020
Gene lists read by software from the paper's tables and supplementary files (Rummagene). Names were converted to human gene symbols, whatever the organism studied; row order is not kept.

Column: 41598_2022_26011_MOESM2_ESM.xlsx-Analysis_1_fib_vs_non-fib-Unnamed_3
Caption: Transcriptomic analysis resulted in a total of 734 significant DEGs, of which **1**  Supplementary Information 1
Genes (5): DLK1 GAPDHS GPA33 PLSCR2 RAB34

Column: 41598_2022_26011_MOESM2_ESM.xlsx-Extra_analysis_KS_vs_FC-Unnamed_3
Caption: Transcriptomic analysis resulted in a total of 734 significant DEGs, of which **1**  Supplementary Information 1
Genes (26): ABI3BP APH1B CCDC180 CRISPLD2 CXCL16 DLK1 EMX1 FUT9 GAPDHS GPA33 JUN KRT77 LAMB2 LHX8 NUP214 NUP58 PGAM2 PLSCR2 RAB34 RPLP1 RPS4X SPESP1 TFE3 ZC3H14 ZMIZ1 ZNF541

Column: 41598_2022_26011_MOESM3_ESM.xlsx-DEGs_analysis_1-SYMBOL
Caption: up-regulated DEGs. The top ten of the most up-regulated functions is shown in Fig. **2**  Supplementary Information 2
Genes (722): ABCB11 ACSBG2 ACSS3 ACTL7A ACTL9 ACTRT1 ACTRT3 ADAM20 ADAM21 ADCY10 ADCY8 ADCYAP1R1 ADGRG4 ADH1C ADIG ADRB3 ADTRP AHSG AIM2 AKAP14 AKAP3 AKNAD1 AKR1D1 ALLC ALPK2 ANKRD55 ANKUB1 ANO3 ANXA10 APCDD1 APOBEC4 APOC1 AQP5 ARL13A ARMC12 ARMS2 ARRDC5 ASB5 ASGR1 ASTL ATP12A ATP1A4 AXDND1 B3GNT7 BANF2 BARX1 BCAS1 BCL2L14 BEST3 BHLHE22 BNIP5 BPIFB1 BRS3 BTBD16 C10orf120 C10orf62 C10orf90 C11orf42 C12orf42 C16orf78 C16orf90 C16orf96 C1QTNF1 C1orf105 C1orf185 C20orf141 C22orf31 C2CD2 C2orf92 C3orf22 C4orf51 C5orf46 C8B C8orf34 C8orf74 C9orf153 C9orf50 CA10 CA2 CA9 CABYR CACNA1G CADM2 CAGE1 CALB2 CAPSL CATSPER3 CATSPERB CATSPERT CAVIN4 CBLL2 CBLN2 CBS CBY2 CCBE1 CCDC150 CCDC169 CCDC178 CCDC179 CCDC188 CCDC192 CCDC196 CCDC27 CCDC33 CCDC54 CCDC60 CCIN CCL21 CD200R1L CD22 CDC14A CDH16 CDHR2 CDHR4 CEP295NL CFAP100 CFAP141 CFAP184 CFAP221 CFAP90 CFAP92 CFAP97D1 CHAD CHD5 CHIA CHRNB4 CHST7 CIB4 CIMAP1C CIMAP1D CIMAP2 CIMIP2A CIMIP2C CIMIP6 CLCN1 CLDN34 CLIC2 CLMN CLPB CLSTN2 CLVS1 CNBD2 CNGA3 CNGB3 CNRIP1 COIL COL12A1 COL14A1 COL22A1 COL25A1 COL2A1 COL4A1 COL9A1 CRH CRISP2 CRYBG2 CSNK1A1L CSTL1 CXorf65 CYP11A1 CYP17A1 CYP2F1 CYP4F2 CYSLTR2 DCC DCDC2C DCN DCX DDI1 DDO DDX20 DDX25 DEFB134 DHCR24 DIO3 DIRAS3 DLK1 DNAH14 DNAH3 DNAI7 DNAJB7 DNAJB8 DNAJC5B DOC2A DPT DPY19L2 DRICH1 DSG4 DUOX2 DUSP21 DYDC2 E2F7 ECM1 EDN3 EFCAB10 EFCAB6 EFCAB8 EHF ELANE ELAVL4 ELOA2 ELOVL3 EMID1 EMILIN3 ENAM EPHB3 EQTN ERICH2 ERICH6 ERICH6B ERLN ESM1 ESRP2 EVX1 EVX2 FABP12 FABP3 FAM135B FAM163A FAM163B FAM170B FAM186A FAM187B FAM194C FAM209A FAM209B FAM217A FAM81B FANCD2OS FAT2 FBXL13 FBXO24 FBXO39 FCAMR FER1L6 FETUB FHAD1 FIBIN FMOD FNDC8 FREY1 FRMPD2 FSCB FSCN3 GABBR2 GABRA5 GABRR3 GAD1 GAPDHS GARIN1B GARIN2 GARIN4 GARIN5A GARIN6 GBP3 GBP4 GCKR GCNT3 GCOM1 GDF15 GFI1B GGN GGTLC2 GJA3 GJB5 GK3 GKAP1 GLIPR1L1 GLP2R GLRX GLRX2 GLT1D1 GLT6D1 GPA33 GPR149 GPR158 GPR18 GRIA3 GRK5 GRM5 GRM8 GSG1 GSTA1 GSTM5 GSTP1 GUCA1A H1-7 H1-8 H2BC18 HAMP HAND2 HAVCR1 HBG2 HCN4 HEMGN HHLA2 HIPK4 HOOK1 HOXD10 HPCA HRC HSD11B2 HSD3B2 HSPB6 HTR1A HTR2A IAPP ICA1 IGDCC4 IGF2BP2 IGFBP4 IGFBP5 IGFBP6 IGSF23 IL1RN IL20RB IL23R INHBA INHBC INSL6 IQCF6 IRS1 ISLR ITGA8 ITGB6 IZUMO3 JCHAIN KCNA10 KCNA5 KCNA6 KCNE4 KCNH1 KCNK3 KCNV1 KHDC1L KIAA0319 KIAA2012 KIF15 KIF21B KIF2C KLHL33 KLK13 KLK5 KNCN KRT15 KRT85 KRT86 KRTAP5-7 LAG3 LAMB4 LAYN LDLR LECT2 LEFTY2 LEMD1 LGALS7 LHX2 LIN28A LIPJ LKAAEAR1 LMNTD1 LMNTD2 LMO1 LMX1A LOC102725191 LOC730098 LOXHD1 LPL LPO LRP1B LRRC18 LRRC37A2 LRRC52 LRRC63 LRRC7 LRRC71 LRRC72 LRRC74A LRRC9 LRRD1 LRRIQ1 LRRIQ3 LRRIQ4 LRRN4CL LRTM3 LSP1 LTBP3 LUM LURAP1L LUZP2 LYLDT1 LYPD6 LYPD6B MAG MAP3K19 MARCO MAST1 MBD3L1 MDGA2 MDK MEPE MGARP MGST1 MISFA MLF1 MMEL1 MOCOS MORN3 MPC1L MPPED1 MS4A14 MST1R MT1G MT2A MT3 MUC1 MUC19 MXRA5 MYB MYBPC1 MYCBPAP MYO3B MYOC NAT2 NAV2 NBL1 NDRG2 NEFM NEUROD4 NGF NIPAL1 NLRP2B NMS NPC1L1 NPPC NPY NR1D1 NR2F1 NRN1 NT5C1B NUPR2 NWD1 NXPE1 OAZ3 ODF2 OLAH OPRM1 OR10J1 OR14I1 OR2L13 OR7E24 OR8A1 OR8B12 OTOA OTOP2 OXCT2 P2RX3 P3R3URF PABPC3 PAGE3 PAPOLB PAPPA2 PAPSS2 PCDH11X PCP2 PCP4 PCSK4 PDE1A PDE1C PDYN PFN3 PHACTR3 PHOSPHO1 PI15 PKHD1 PLA2G1B PLA2G4D PLAC8L1 PLEK2 PLS1 PLSCR2 PLTP PMFBP1 PNMA8B PNPLA3 PODN PP2D1 PPEF1 PPM1J PPP1R2B PPP1R36 PPP2R2B PRAMEF2 PRKCZ PROCA1 PROK1 PROM1 PRR15 PRR9 PRSS3 PRSS37 PRSS38 PRSS54 PRSS56 PTCHD4 QPRT QRICH2 RAB17 RAB27B RAB33A RAB34 RAMP2 RARRES2 RBBP8NL RBP1 RD3 RDH8 RGS6 RGSL1 RIMS1 RNF133 RNF148 RNF151 RNF175 RPGRIP1 RPH3A RSPH10B RSPH10B2 RSPO3 RTKN2 RTP2 RTP3 S100A7A S1PR3 SACK1C SAMD4A SAXO1 SAXO4 SAXO5 SCARB1 SEL1L2 SELENOV SEPTIN3 SEPTIN4 SERTM2 SH3GL3 SH3RF2 SHOX2 SIGLEC11 SIRPD SIX3 SLC10A6 SLC16A11 SLC16A9 SLC22A14 SLC24A3 SLC25A2 SLC25A41 SLC36A2 SLC36A3 SLC40A1 SLC44A5 SLC6A15 SLC6A6 SLC7A3 SLC9A4 SLC9C1 SLFNL1 SMIM2 SMIM22 SMKR1 SNTG1 SNX31 SOWAHA SPACDR SPAG17 SPANXC SPATA12 SPATA17 SPATA18 SPATA24 SPATA31F1 SPATA31F3 SPATA31G1 SPATA31H1 SPATA32 SPATA46 SPATA6L SPATA9 SPMAP2L SPMIP10 SPMIP11 SPMIP2 SPMIP3 SPMIP4 SPMIP6 SPMIP8 SPMIP9 SPRR1A SPRR2F SPTBN2 SRRM4 SRRM5 SST SSTR1 SSUH2 ST6GALNAC2 STAP1 STAR STAT4 STPG3 SULT2A1 SUN3 SV2B SVOP SYT4 SYT9 TBATA TBX3 TCEA3 TEKT2 TEKT5 TENT5D TEX26 TEX29 TEX35 TEX36 TEX38 TEX44 TEX46 TEX48 TEX53 TGM2 TGM7 TIGD4 TIMD4 TINAGL1 TJP3 TM4SF20 TM7SF2 TMC7 TMEFF2 TMEM108 TMEM132C TMEM132D TMEM176A TMEM190 TMEM191C TMEM210 TMEM215 TMEM232 TMEM239 TMEM31 TMEM72 TMEM89 TMPRSS2 TMPRSS4 TMPRSS6 TMPRSS7 TNFAIP6 TNNI1 TNP2 TNR TOGARAM2 TP53TG3D TPD52L1 TPPP2 TPTE2 TRABD2A TREML2 TRIM36 TRIM42 TRIM46 TSGA10IP TSKS TSLP TSPAN1 TSPAN16 TSSK1B TSSK6 TTC16 TTC23L TTC39A TTLL2 TTLL8 TTLL9 TUBA3E TXNDC2 TXNDC8 UBL4B UBQLN3 UBQLNL UNC13C UNC79 USH2A USP44 USP50 VCAM1 VCX3B VTCN1 VWA3A VWA5B1 WBP2NL WDR64 WFDC5 WFIKKN2 WNT11 WNT2 WSCD1 XIRP2 ZBBX ZC2HC1B ZFAND4 ZFP42 ZMYND15 ZNF165 ZNF474 ZNF503 ZNF683 ZNF705B ZNF730 ZP1

Column: 41598_2022_26011_MOESM3_ESM.xlsx-DEGs_analysis_2-symbol
Caption: up-regulated DEGs. The top ten of the most up-regulated functions is shown in Fig. **2**  Supplementary Information 2
Genes (524): ABCA13 ABCC8 ABCG4 ABCG8 ACBD7 ACTL8 ACTN3 ADAM18 ADAM29 ADCYAP1 AGMO ALLC ALX4 AMER3 AMH ANKRD30A ANKRD36B ANKRD62 ANKRD7 ANLN AOC1 APOC1 ARHGEF16 ASB15 ASPM ASXL3 ATP12A ATP8A2 AURKA AURKC AXDND1 AZGP1 B3GALT5 BAALC BANF2 BARHL2 BARX2 BEND4 BNIP5 BPIFC C11orf91 C12orf56 C14orf39 C16orf96 C19orf84 C22orf23 C5orf58 C9orf57 CACNA1A CALR3 CATSPER4 CATSPERD CATSPERG CBLN4 CCDC116 CCDC13 CCDC144A CCDC150 CCDC169 CCDC178 CCDC38 CCDC54 CCDC60 CCDC83 CCER1 CCK CCKAR CCL20 CCL21 CCNA1 CD83 CDC20B CDCP1 CDKN3 CDX1 CENPE CENPH CENPK CENPU CEP55 CERS3 CFAP107 CFAP144 CFAP210 CFAP221 CFAP299 CFAP43 CFAP45 CFAP46 CFAP52 CFAP53 CFAP54 CFAP61 CFAP74 CFAP77 CHAD CHCT1 CHD5 CHIA CHRFAM7A CHST13 CLSPN CNBD1 CNGA2 CNGA4 CNKSR2 CNTNAP2 CNTNAP4 COL2A1 COMP CPXCR1 CRYM CSMD1 CSMD3 CSNK1A1L CST6 CT47B1 CXXC4 CXorf66 CYLC1 CYP11A1 CYP19A1 CYP2E1 CYP4F22 CYSLTR2 DCAF8L1 DCDC1 DCDC2C DCX DEPDC1B DHCR24 DHDH DLL3 DMP1 DMRT3 DMRTC2 DNAAF4 DNAH12 DNAH3 DNAI2 DNAJB13 DNAJC5G DPP4 DPPA4 DPY19L2 DQX1 DRC1 DRC11 DRC2 DRC7 DSG1 DSG2 DUOX2 DUOXA2 EEF1A2 EFCAB5 EFCAB8 EGR4 ELAVL2 EPHA10 EPHA6 EQTN ERFE ERICH2 ESCO2 ESRP1 EVPLL F12 FA2H FABP3 FAM163A FAM167A FAM169A FAM170A FAM186B FANCD2OS FBLL1 FBXO47 FBXW10 FGF5 FGFR3 FLG2 FNDC11 FOXD1 FOXD4L1 FOXE3 FOXL2NB FOXN4 FOXR2 FREM2 FST FUT3 FUT6 GABRA5 GABRG3 GAD1 GALNT12 GALNT3 GALNTL6 GCSAML GDPD4 GJA1 GNG7 GOLGA6A GOLGA6B GOLGA6D GOLGA6L7 GOLGA8J GOLGA8K GPR158 GRIA2 GRM2 GRM4 GSG1L GSTA1 GSTA5 GUCA1C H3-4 H3-7 H3C13 HCN4 HES2 HHATL HHIPL2 HOOK1 HPR HPSE2 HSD17B6 HTR3B HYAL4 IGF2BP1 IGFL2 IGLL1 IGLON5 IL11 INA INHBB INSRR IRX2 ISL1 IZUMO2 IZUMO4 JHY KBTBD8 KCNC2 KCNC3 KCNK3 KCNN1 KCNU1 KDF1 KIF12 KIF15 KIF20A KIF2C KIF5A KLK2 KLK4 KLK6 KLK8 KLK9 KRT13 KRT72 KRT74 KRTAP5-8 LDHAL6B LMX1B LNP1 LPL LRAT LRGUK LRIT1 LRP4 LRRC3B LRRC7 LRRC74A LRRC74B LRRIQ1 LRTM3 LYPD5 LYZL1 LYZL4 MAGEB10 MAGEB2 MAGEB6 MARCHF10 MEIKIN MFAP5 MGARP MLC1 MPPED1 MS4A13 MT3 MTFR2 MXRA5 MYBL2 MYH14 MYH2 MYH4 MYH8 MYO18B NBPF6 NCAN NCAPH NEFM NEK10 NEK2 NEK5 NLRP14 NME8 NOS1 NPFFR2 NPIPB6 NPIPB8 NPPC NPTX1 NR6A1 NSUN7 NTRK1 NUF2 OBP2A ODAD1 ODAD2 ODF4 ONECUT3 OR2L13 OR3A2 OR4N4 OSBPL6 OTOF PABPC3 PAGE5 PALM3 PAQR5 PASD1 PATE4 PBK PCDH15 PCDH17 PCP4 PDZD9 PFKP PHACTR3 PIWIL2 PIWIL3 PKDREJ PKHD1 PLEK2 PLEKHS1 PLPP2 PLPPR5 PNLDC1 PNPLA1 POPDC3 POTEC POTED POTEE POTEF POTEI POTEM PPFIA4 PPM1E PPP1R2B PPP1R36 PPP4R3C PRAP1 PRDM9 PRMT8 PROK2 PROSER2 PRRX2 PSMA8 PTGES PTHLH PTPRN RAB17 RAP1GAP RBFOX1 RET RFPL3 RFPL4B RFX4 RIBC2 RIIAD1 RNF113B ROPN1L RPGRIP1 RPL10 SALL4 SAMD15 SBK2 SCGB3A1 SCN2A SCN8A SCRG1 SDK2 SDR42E1 SEL1L2 SERPINA6 SERPINB5 SERTM1 SIM1 SIX6 SLC16A7 SLC24A2 SLC26A8 SLC30A3 SLC30A8 SLC34A2 SLC4A8 SLC6A17 SLC6A19 SLC6A6 SLC8A2 SLC9C1 SLCO3A1 SLCO6A1 SMLR1 SNAP91 SOHLH1 SOX1 SOX30 SPACDR SPAG6 SPATA17 SPATA22 SPATA31A6 SPATS1 SPDYE4 SPINT2 SPMAP2L SPOCD1 SPRR2D SPRR2F ST8SIA3 STAB2 STARD6 SULT1B1 SULT2A1 SULT4A1 SUN3 SURF2 SYCE1 SYCE3 SYN2 SYNGR3 SYT3 SYT4 SYT6 TACSTD2 TBR1 TCEAL2 TCF24 TCP10L TDRD1 TDRD10 TDRD12 TDRD9 TEKT1 TEX11 TEX26 TEX38 TF TFDP3 TGIF2LX TJP3 TLX2 TM7SF2 TMEM132D TMEM191C TMEM225 TNFRSF17 TNNI3 TOPAZ1 TPTE2 TRIM36 TRIM54 TRIM55 TRIM71 TROAP TRPM6 TTC39A TTC6 TUBA3D TUBA3E TUBB3 TULP2 TUNAR UBE2L5 UBXN10 UGT1A6 UGT8 USP2 USP43 USP44 USP6 UTS2R VCAN VCX2 VCX3B VSTM2L VWA5B1 VWC2 WDR72 WDR93 WFDC10B WFDC13 WFDC2 WFDC3 WIF1 ZBBX ZBTB8B ZC2HC1C ZC3H11D ZNF165 ZNF556 ZNF676 ZNF695 ZNF723 ZNF728 ZNF729 ZNF99 ZSCAN1 ZWILCH ZYG11A
